Source: Rummagene, which extracts columns of genes from supplementary tables. Genes are given as human symbols even where the study used another organism, and not in the table's order.

Genes (52): ACAP3 ANKRD65 AURKAIP1 B3GALT6 BIRC6 C1QTNF12 CALML6 CCNL2 CFAP74 CPTP CTNNA1 DVL1 EHBP1 ETF1 FNDC10 FOXF2 FOXQ1 GNB1 HSPA9 INTS11 LRRTM2 MIB2 MMP23B MRPL20 MXRA8 NADK NBEA NLRC4 OTX1 PCCB PUSL1 RELN RERE RSRC1 SCNN1D SDF4 SHOX2 SIL1 SSU72 STAG1 TAS1R3 TMEM240 TMEM278 TMEM52 TNFRSF18 TNFRSF4 TTLL10 UBE2J2 VPS13B VWA1 WDPCP YIPF4
Column: 12864_2025_12418_MOESM2_ESM.xlsx-Table_S3-Unnamed_4

Genes (875): AATF ABCB1 ABCB10 ABCB5 ABCC1 ABCC4 ABCG1 ABCG2 ABLIM1 ACAA1 ACACA ACO1 ACOXL ACSM1 ACTN3 ACVR1B ACVR1C ACYP2 ADA ADAM11 ADAM12 ADAM22 ADAM23 ADAMTS12 ADAMTS16 ADAMTS3 ADAMTS7 ADAMTSL1 ADCY5 ADCY9 ADGRA2 ADGRL3 ADK ADRA1B AFAP1L2 AFF3 AGBL1 AGPAT4 AHCTF1 AJAP1 AK3 AK8 AKAP12 ALDH1A1 ALDH8A1 ALKBH8 ALMS1 AMMECR1L ANGPT2 ANK2 ANK3 ANKRD33B ANKRD6 ANO1 ANO4 AOAH AP1M1 APBA1 ARHGAP10 ARHGAP20 ARHGAP22 ARHGAP28 ARHGAP42 ARHGEF38 ARIH1 ASB18 ASCC2 ASIC2 ASPM ASPNAT ASTN2 ASXL3 ATAD1 ATG9A ATP10B ATP6V1B1 ATP9A ATRNL1 ATXN7L1 AZIN2 BANK1 BAZ1B BBIP1 BBS9 BCAS3 BCHE BCL2 BET1 BICC1 BLVRA BMPER BMS1 BPI BRAF BRINP2 BRINP3 BTF3L4 C6 C7 C9 CACNA1A CACNA2D1 CACNA2D3 CACNB2 CACTIN CADM1 CADM2 CADPS2 CALR3 CAMK1D CAMTA1 CAPN8 CASP8 CASS4 CCBE1 CCDC102B CCDC13 CCDC134 CCDC175 CCDC178 CCDC192 CCDC6 CCDC60 CCDC85A CCDC93 CCR7 CCSER1 CD226 CD36 CD8A CDC14B CDH13 CDH2 CDH23 CDH4 CDH8 CDK15 CDK6 CDYL CELF2 CEP128 CERS6 CFAP61 CFAP77 CHCHD6 CHMP4C CHN2 CHST8 CHST9 CHSY3 CIBAR1 CIITA CLASP1 CLEC16A CLPTM1 CLSTN2 CLVS1 CMTM7 CMTM8 CNGB3 CNOT6 CNTN1 CNTN4 CNTN6 CNTNAP2 CNTNAP5 COG2 COG6 COL19A1 COL21A1 COL4A3 COL5A1 COL6A5 COLGALT1 CORIN CPAMD8 CPEB1 CPEB3 CPNE4 CPNE8 CPPED1 CPQ CRACD CRADD CRPPA CRY2 CSGALNACT1 CSMD1 CSMD2 CSN1S1 CSNK1G3 CSRP2 CTIF CTNNA3 CTNNBL1 CTNND2 CTTN CUBN CUEDC1 CWC27 CYYR1 DAB1 DAB2 DCAF17 DCAF7 DCHS2 DCLK1 DCLRE1A DDR2 DDX10 DERL3 DEUP1 DGKB DGKG DGKH DHRS7C DHX40 DIAPH3 DISP1 DKK2 DLC1 DLG2 DLGAP1 DLGAP4 DNAH2 DNAH5 DNAJC12 DOCK1 DOCK5 DOHH DPP6 DPYSL2 DPYSL3 DRGX DSCAM DSCAML1 DST DTL DTNA DYNC2H1 DYSF E2F3 EBF1 EBF2 ECPAS EDIL3 EEFSEC EFHB EFHD1 EFNA5 EFTUD2 EGFLAM EHHADH ELL ELOVL5 ENOX1 ENPP2 ENTREP2 EPB41L4B EPHA1 EPHA3 EQTN ERBB4 ERC2 ERG ERICH6B ETS2 EXOC2 EXOC4 EXTL3 F13A1 FADS2 FAM107B FAM114A1 FAM124A FAM13C FAM184A FAM20A FAM221A FAM3B FAM53B FARS2 FAT2 FAXDC2 FBLIM1 FBN1 FBXO16 FBXO33 FBXW2 FER FGD5 FGF12 FGF14 FGFR2 FGGY FHDC1 FHIP2A FHIT FHOD3 FNDC1 FNDC3A FREM2 FRMD3 FRMD4B FRYL FSD2 FXYD6 FYB1 FYN GABARAPL1 GABBR2 GABRA4 GABRB3 GABRR2 GADL1 GALK2 GALNT10 GALNT17 GALNTL6 GAREM1 GAS2 GAS7 GC GCC1 GEMIN5 GEMIN6 GFOD1 GGNBP2 GHR GJC1 GK5 GLE1 GLG1 GLIS1 GMIP GMPR GNA11 GNG7 GPC5 GPC6 GPM6A GPR149 GPR26 GPR39 GPR63 GPR68 GPSM2 GRIA1 GRID2 GRIK1 GRIK3 GRIK4 GRIN2A GRIN3A GRK4 GRM4 GRM5 GRM7 GRM8 GSDME GTF2A1L GXYLT2 HBS1L HDAC4 HEATR9 HECW1 HHAT HIVEP3 HM13 HORMAD2 HPN HPSE2 HRG HRH2 HS3ST2 HS3ST4 HSD17B12 HSD17B3 HSPA12A HSPE1 HTR4 HTRA1 HTT IFT54 IGF1 IL12B IL12RB1 IL12RB2 IL1R1 INPP4B INTS7 IPO11 IQGAP1 IQGAP2 ITCH ITGA1 ITGBL1 ITPR2 JAK2 JKAMP JPH2 KAT6B KCNAB1 KCNH1 KCNH8 KCNIP3 KCNIP4 KCNJ3 KCNJ6 KCNK13 KCNK5 KCNMA1 KCNN2 KCNQ3 KCNQ5 KCTD16 KCTD20 KIAA1217 KIAA1671 KIFAP3 KLHDC10 KRIT1 KRT79 KRT80 KSR2 LAMA2 LAMA3 LAMB4 LAPTM4B LARS2 LEKR1 LGI1 LHFPL6 LHPP LHX4 LIFR LIN7A LINGO1 LIPM LONRF2 LPAR1 LPGAT1 LRBA LRCH1 LRP1B LRRC3B LRRTM3 LSAMP LTBP1 LYRM4 LZTS1 MACROD2 MAD1L1 MAGI2 MALRD1 MAMDC2 MAN1C1 MAP2 MAP2K6 MAP3K3 MAP3K4 MAPK10 MAPRE2 MATK MBP MCM9 MCPH1 MCUB MCUR1 MDGA2 ME3 MED13 MEF2C MEGF8 MEI1 MELTF MEMO1 MERTK METTL8 MGAT3 MIPEP MKKS MKLN1 MLH1 MMP16 MMP24 MN1 MOB3B MOCOS MORC2 MOXD1 MPPED2 MSI2 MTCL2 MTFR2 MTMR3 MTMR9 MTUS1 MYO16 MYO1D MYO3B MYO5C MYO9B MYRFL NAALADL2 NAIP NALF1 NAT16 NAV3 NBAS NBEA NCALD NCAM2 NCKAP5 NCMAP NCOA2 NDRG1 NDUFAF5 NEDD4L NEGR1 NEK10 NEK11 NEK2 NELL1 NELL2 NEURL1B NFIC NFXL1 NGFR NHLRC2 NIBAN3 NIPSNAP1 NKAIN2 NLN NOL4 NOTCH2 NPAS2 NPFFR2 NPHP1 NPSR1 NR1D2 NR5A2 NRBF2 NRF1 NRG3 NRXN1 NRXN3 NSMAF NTN1 NTRK3 NXPH2 NYAP2 OCLN OIT3 OPCML OSBPL10 OSBPL1A OSGIN2 P2RX3 PACRG PACSIN2 PALLD PALM2AKAP2 PAM PANK1 PAPPA PAPPA2 PAPSS2 PARG PARVA PCCA PCDH15 PCDH17 PCDH7 PCDH9 PCLO PCNX2 PCSK5 PDCD4 PDE11A PDE1A PDE4D PDE4DIP PDGFD PDILT PDZD8 PDZRN3 PFDN4 PGBD5 PHACTR1 PHACTR4 PIKFYVE PIP5K1B PJA2 PKD1L2 PKP2 PLCB4 PLCE1 PLCL2 PLCXD2 PLD5 PLPPR1 PLVAP PLXNA2 PLXNC1 PMEPA1 POLQ POLR2D POMP POSTN PPFIA2 PPIL6 PPM1H PPP2R1B PPP2R5E PPP3CA PRICKLE2 PRKAG2 PRKCA PRKG1 PRLR PRMT8 PROSER1 PRR16 PSAP PSD3 PSMB8 PSTPIP2 PTGR1 PTK7 PTPN3 PTPRJ PTPRM PTPRO PTPRT PTPRU PTPRZ1 R3HCC1L RAB11FIP2 RAB11FIP5 RAB5A RAB8B RABGAP1 RAD51B RALGAPA1 RALGAPA2 RALYL RAPGEF4 RARB RASA2 RASSF4 RBFOX3 RBM20 RBMS3 RBPJ RFC2 RFX2 RGS17 RGS3 RHOBTB1 RHPN1 RHPN2 RIMS2 RMND5A RNF121 RNF150 RNF180 ROBO1 RPH3A RPH3AL RPN1 RPN2 RPS6KA2 RPS6KB1 RPS6KC1 RTKN RTN1 RUFY1 RUNX1T1 RYR2 RYR3 SACS SAMD4A SCAMP2 SCAPER SCD SCN5A SCNN1B SDK1 SDK2 SEC11C SELPLG SENP3 SGCD SGCZ SGMS1 SH2D7 SH3BP4 SH3RF1 SHISA9 SHLD2 SHROOM3 SIAH3 SIMC1 SIN3A SINHCAF SIPA1L1 SIRAL1 SLC13A1 SLC13A3 SLC13A4 SLC16A9 SLC18A2 SLC1A1 SLC22A4 SLC25A27 SLC27A1 SLC28A3 SLC2A13 SLC34A2 SLC35D2 SLC35F1 SLC35F3 SLC35F4 SLC39A12 SLC44A5 SLC5A5 SLCO3A1 SLIT3 SMAD1 SMAD3 SMARCB1 SMYD3 SNAP91 SNED1 SNX29 SORCS1 SORCS2 SPATA6L SPHKAP SPINK7 SPTB SPTBN2 SREBF2 SRGAP2 SRSF4 SSH1 ST3GAL3 ST6GAL1 ST8SIA5 STAU2 STK32B STMN4 STPG2 STX8 STXBP5 STXBP6 SUGCT SULF2 SUSD1 SVEP1 SYBU SYTL3 TACC2 TAP1 TAP2 TBC1D2B TBC1D9 TBC1D9B TBXAS1 TCERG1L TCF12 TCF7L2 TEAD1 TET1 TG TGFBR3 TGFBRAP1 TGIF2 THADA THBS4 THRB THSD4 THSD7B TLCD3B TMC1 TMEFF2 TMEM108 TMEM132C TMEM132D TMEM150B TMEM178B TMEM196 TMEM218 TMEM221 TMEM232 TMEM268 TMOD2 TMPRSS15 TMTC1 TNFRSF21 TNN TNPO1 TNR TNRC6A TNS1 TOGARAM1 TOR1AIP1 TP63 TPK1 TRAF3IP2 TRDN TRHDE TRIB2 TRIM67 TRIM7 TRPC4 TRPM8 TRPV5 TSHR TSPAN18 TSPAN9 TTC39C TTYH1 TUSC3 UBQLN4 UGDH ULK4 UNC13C UNC5C URB1 USH2A USP31 UST VAT1L VAV2 VMP1 VPS41 VPS50 VPS53 VPS8 VSTM2B VWA5A WBP2NL WDR27 WDR33 WDR59 WDR7 WDR91 WHAMM WNK2 WSCD2 WWC1 WWC2 XKR5 YWHAH ZBTB11 ZBTB16 ZBTB20 ZBTB38 ZBTB7C ZC3H12C ZC3H18 ZDHHC14 ZFP64 ZFPM2 ZHX2 ZNF239 ZNF318 ZNF469 ZNF536 ZNF618 ZNRF3 ZPBP ZPLD1
Column: 12864_2025_12418_MOESM2_ESM.xlsx-Table_S6-Unnamed_3

Genes (561): A1CF AAMP ABHD3 ACAD11 ACSM1 ADAM23 ADAM28 ADCY4 ADD1 ADGRV1 ADRA2A AFG1L AHCY AHCYL1 AK2 ALDOC ALKBH7 ALX3 AMH ANO6 AP3D1 APBA3 AQR ARFRP1 ARG1 ARHGAP24 ARHGAP32 ARHGAP35 ARHGDIG ARID1B ARID3A ARIH1 ARNT ARPC1B ARPC2 ART1 ART5 ASTN1 ATP5MF ATRNL1 AXIN1 BBS9 BCAM BCAN BCL3 BCLAF1 BCO2 BICDL1 BLTP2 BLVRA BMPER BPNT1 BUD31 C2 CACHD1 CACNA1B CACNA2D1 CACTIN CASKIN2 CAV3 CBLC CCDC126 CCDC134 CCDC146 CCDC3 CCL19 CCL27 CCNE2 CCNG2 CCNT1 CCT8 CD109 CDH1 CDH23 CDV3 CEP350 CEP57L1 CEP85L CERT1 CETN3 CFB CGNL1 CHD8 CIC CLEC4D CLEC4E CLEC6A CLHC1 CLPP CLUH CNGB3 CNOT11 CNOT7 CNTNAP2 COQ10B CPNE3 CPSF4 CRIP3 CRYL1 CSF1 CTSK CUL1 CYRIB DCAF7 DCHS2 DCLRE1A DDX28 DECR1 DEDD2 DELE1 DGKB DIS3L2 DMAC2L DOCK8 DPEP2 DPEP3 DPY19L4 DSG1 DSG4 DTNBP1 DUS2 DXO DYM EFCAB11 EIF2B4 ELK3 EMP1 ENPP1 EPB41L4A EPHB1 EQTN ERBB3 ERF ESRP1 ESRP2 ESYT1 EVC EVC2 EVI5 EZH2 FAM107B FAM178B FAM184B FAM227B FAM228B FAM234A FAN1 FBN1 FBXL16 FCMR FGD6 FGF9 FGL2 FHIT FIP1L1 FKBP1B FNDC3A FNDC8 FOXJ3 FRMD3 FRMD5 FUT8 GABBR1 GAD2 GALK2 GALNT11 GALNTL6 GALT GCSH GGCX GJB2 GJB6 GLIS2 GMEB2 GNAI2 GNPDA1 GPBAR1 GPHN GPR161 GRID2 GRK4 GSK3A GTF2A1 GTF2F1 GTF3C2 GUCA2A GUCA2B GULP1 HAO1 HDAC9 HES4 HEXA HSD11B1 HSF2 HTT IARS2 IGIP IKZF4 IL11RA IL12B IL18 IMMP2L INTS8 IPO9 IRAK3 ITGA9 IZUMO4 JARID2 JMJD8 JSRP1 KCNAB1 KCNB2 KCNC1 KCNH1 KCNH6 KCTD6 KHSRP KIAA1328 KIAA1549L KISS1R KLF15 KLHL17 KMT2C L2HGDH LEKR1 LETM2 LLGL2 LLPH LMBRD1 LMO3 LRP1 LRP8 LRRC28 LRRTM4 LTB4R LTB4R2 LUC7L MAGI2 MAML2 MAP3K3 MAP3K5 MAP3K9 MAT2A MATR3 MCEE MCM3AP MED13 MED16 MEI1 MERTK MGAT3 MICU2 MITF MOB3A MOB3B MPHOSPH10 MPV17 MRPL54 MSS51 MTERF1 MTMR10 MTMR7 MYO1A MYO3A MYO5C MYOD1 MZB1 NAALADL2 NAB2 NAV1 NBN NCOA6 NDUFS4 NECTIN3 NEDD1 NEK1 NELFE NELL1 NEMP1 NES NFATC3 NFKBIA NFKBIZ NGRN NHLRC2 NIBAN1 NKAPL NLE1 NME6 NOC2L NOP14 NPR3 NR2C1 NSD3 NSL1 NXPE3 OCA2 OPRK1 OXTR PA2G4 PAFAH1B1 PAIP2 PAM16 PAPSS2 PARP12 PBX3 PCBP1 PCCB PCDH1 PCDH12 PCMTD1 PDAP1 PDCL PDE7A PDE8B PDGFD PDHB PDIA2 PDZD8 PERM1 PFN4 PGBD1 PGM2L1 PGM5 PHF11 PIEZO2 PIGR PIGS PIK3C2G PIK3C3 PIP5K1C PKD1L2 PKIA PLA2G15 PLCL1 PLD1 PLEKHN1 PNKD POLK PPIA PPM1G PPP1CB PPP1R8 PPP3CA PPP3CB PRC1 PREX1 PRKAA1 PRKD1 PRKG1 PRMT5 PRMT7 PROB1 PRRC2B PSMA1 PSPN PTCD1 PTGER4 PTGFR PTHLH PURA PURB PXK R3HDM4 RAB3GAP2 RACK1 RAD18 RAD51D RBFOX2 RBM23 RCBTB1 RELN REM2 RGS11 RGS5 RHBDL1 RHOT2 RIPK3 RIPPLY3 RNF11 RNF125 RNF14 RNF149 RNF175 RNF2 RNPC3 ROCK2 RPGRIP1 RPL3 RPS26 RTEL1 RWDD2B SCAMP1 SCAPER SCARA5 SCFD2 SCUBE3 SEC16B SEC31B SELE SELL SEMA3B SERINC1 SESN1 SESN3 SETDB2 SF3A2 SF3B1 SF3B6 SGO1 SH3YL1 SHISA8 SHOC2 SHQ1 SHROOM3 SIGMAR1 SKAP1 SKIC2 SLC12A4 SLC17A5 SLC18A2 SLC22A7 SLC23A1 SLC25A23 SLC25A29 SLC25A41 SLC25A47 SLC35F5 SLC38A3 SLC75A1 SLC7A6 SLC7A6OS SMAD4 SMIM10L1 SMKR1 SMPD3 SNX17 SNX30 SOS2 SPAG17 SPAG5 SPATA24 SPATA31F3 SPDYA SPINK8 SPOCK1 SRD5A2 SREBF2 ST7 STAT6 STMN3 STON1 STRIP1 STRIP2 STUB1 STX12 SUPT16H SUPT3H SV2B SYN3 SYNGR1 TANGO6 TAOK3 TATDN3 TBXAS1 TCF7L2 TDRD7 TECRL TEX12 TFAM TFAP4 TGFBR3 THSD7B TICAM2 TJP3 TLL1 TLR2 TMBIM1 TMBIM4 TMED7 TMEM131L TMEM132C TMEM14A TMEM167A TMEM176A TMEM176B TMEM178B TMEM94 TMOD1 TMTC3 TNFRSF13C TNFRSF6B TNPO1 TP53I11 TP53I3 TP53INP2 TPGS2 TRAF3IP3 TRIM41 TRIM52 TRIM54 TRIML1 TRMT11 TRMT1L TRMT61B TRPC1 TRPM1 TSEN54 TSHR TTC27 TTC33 TTLL5 TUSC3 TXLNB TXNDC16 UBA2 UBA5 UBR4 UCN UNC45B USP16 USP25 VAV3 VPS33B VPS37A WAC WARS1 WDCP WDR24 WDR3 WDR70 WDR90 WHR1 WNT8B WTIP XDH XRCC1 YBEY YTHDF1 YY1 ZC3H10 ZDHHC2 ZFHX3 ZFP37 ZKSCAN4 ZKSCAN8 ZNF165 ZNF300 ZNF318 ZNF382 ZNF461 ZNF513 ZNF526 ZNF567 ZNF76 ZSCAN12 ZSCAN16 ZSCAN23 ZSCAN26 ZSCAN31 ZSCAN9
Column: 12864_2025_12418_MOESM2_ESM.xlsx-Table_S7-Unnamed_3

Genes (662): ABCA12 ABCA13 ABCA3 ABCB5 ABCB6 ABCC1 ABCC10 ABCG2 ABLIM1 ACSM1 ADAM22 ADAM28 ADAM8 ADAMTS12 ADAMTS9 ADAMTSL1 ADGRB1 ADPGK ADRA1B ADTRP AFAP1L2 AFG1L AGMO AGPAT4 AK3 AKAP12 AKAP9 AMMECR1L ANK3 ANKRD33B ANKRD34B ANKZF1 ANO6 ANXA13 APH1B APP ARC ARFGEF2 ARG2 ARHGEF3 ARID3B ARNT ARSG ASAP2 ASCC3 ASF1B ASTN1 ASXL3 ASZ1 ATG9A ATP10B ATP5PO ATP6V1B1 ATP8A1 AVL9 BAZ1B BCAM BCAN BLVRA BMPER BPIFB4 BPNT1 BRINP3 BRSK2 C1QTNF3 C9 CA10 CA8 CACNA1A CACNA1D CACNA1I CACNA2D1 CAMK2N1 CAMTA1 CAV3 CBL CCDC117 CCDC134 CCDC158 CCDC191 CCDC60 CCDC83 CCDC85A CCDC85B CCDC92 CCL1 CCN6 CCNE2 CD164 CDC14B CDC37L1 CDH23 CDH8 CDK14 CDYL2 CEP126 CEP128 CEP131 CEP85L CFAP45 CHCHD3 CHCHD4 CHST4 CHST9 CLCC1 CLDN17 CLEC11A CLK3 CLMP CLSTN2 CLTC CNGB3 CNOT6 CNTN1 CNTN6 CNTNAP4 CNTNAP5 COL24A1 COL4A3 COL5A1 COL6A5 CPE CRADD CRIP3 CRMP1 CRX CSAD CSF3 CSMD1 CSMD2 CTDSPL2 CTSK CTSW CUL7 CUX2 CYRIB CYTH1 CYYR1 DAO DBH DBNDD1 DCAF7 DCHS2 DCLK2 DEFB115 DEFB125 DGKB DGKG DHRS7 DHX40 DKK2 DLC1 DLEU7 DNAH10 DNAH9 DNAJB4 DNAJC12 DOHH DRAP1 DRC4 DSCAML1 DTL DTX4 DUSP1 DYM DYNC2LI1 E2F3 ECI1 EDIL3 EFCAB11 EFEMP2 EGFLAM EIF4G3 ELAPOR1 ELAVL2 ENOX1 ENTPD6 ENTREP2 EPB41L4B ERBB4 ERBIN ERC2 ERG ESPNL ESRP1 EVA1C EVC EXOC2 EXOC6 EYA4 FABP3 FAM180A FAM184A FAM219B FAM222A FAM228B FAM229B FAM91A1 FAN1 FANCM FARS2 FBN3 FBXL17 FBXL7 FBXO30 FGA FGB FGF12 FGG FIBP FKBP1B FKBP3 FLT3 FMN1 FMNL2 FOSL1 FOXP4 FOXQ1 FREM1 FRY FRYL FSTL4 FUT8 FYB1 GALK2 GALNTL6 GAS2 GBX2 GGCX GIMAP1 GIMAP2 GLB1L GNG7 GOLM2 GON4L GPALPP1 GPATCH1 GPC5 GPR26 GPSM2 GRID2 GRIN2A GRIN3A GRK4 GRM4 GYG1 HASPIN HDAC9 HHLA2 HIPK1 HOXD1 HOXD3 HPCAL1 HS6ST3 HSCB HSD17B2 HSF2BP HSPA8 HSPB3 IARS2 IDE IFI30 IFT43 IGF2BP2 IGSF9 IL27RA IL31RA IL6ST IMMP2L INPP4B INTS8 IPO11 ISL2 ITGAE ITSN1 JAM3 JAZF1 KCNB1 KCNB2 KCNC4 KCNH6 KCNIP4 KDM2B KIAA0040 KIRREL3 KLF15 KLHDC10 KLHDC3 KYAT1 LAMA4 LEKR1 LHX8 LIFR LINGO3 LMTK1 LONRF1 LPGAT1 LRBA LRFN3 LRIG1 LRRC20 LRRC3B LRRC49 LRRC70 LRRC8A LSAMP LSM2 LSM5 LSM7 LYG1 MACROD2 MAGI2 MALRD1 MAML2 MAML3 MANBA MAP2 MAP3K11 MAP3K3 MAST3 MAT2A MCAM MCEE MCPH1 MCUR1 MEA1 MED13 MED24 MED27 MEMO1 MEOX2 METTL15 MICALL1 MISP3 MKLN1 MLYCD MMD MOB2 MPHOSPH10 MPHOSPH6 MPI MRAP2 MRPS5 MSH5 MSMO1 MSTO1 MTERF1 MTMR4 MTPN MTRF1L MUC13 MUL1 MYO16 MYO3A NAALADL2 NALF1 NANOG NCALD NCAM2 NDUFA10 NDUFAF5 NDUFS4 NECTIN2 NEDD4 NEGR1 NEK1 NES NF2 NFIC NFKB1 NIBAN1 NIPSNAP1 NKAPL NLRP2 NOP14 NPAS2 NPAS3 NPFFR1 NPHP1 NPHS1 NPR3 NR1D2 NR3C2 NRCAM NRG3 NRP1 NRXN3 NSD2 NSMCE3 NT5E NTM NUFIP1 OTUD7A OTULINL OXTR P2RY2 P2RY6 PACSIN2 PALLD PALM3 PARG PCCB PCDH7 PCED1A PCNX3 PCNX4 PDCL3 PDE10A PDE2A PDE4B PDGFD PDSS2 PDZRN3 PEG10 PEX6 PFN4 PGBD1 PGM1 PHYHD1 PIK3R2 PIKFYVE PIWIL3 PJA2 PKP2 PLCL2 PLEK PLEKHH2 PLN PLPP6 PLXNA2 PLXND1 POLA2 POLR2D POLR2F PON1 PPIL6 PPP2R2B PPP2R5D PPP3R2 PRDM2 PREX1 PRIMA1 PRKACA PRODH2 PSAP PSMB8 PSME4 PTK2B PTPN18 PTPRA PTPRJ PTPRZ1 PUM2 PURG PWWP2B PXK QTRT2 RAB8B RAD54B RALYL RASA2 RBM26 RBM7 RBMS3 RCOR1 RDH11 RDH12 RELA REXO2 RGS12 RGS17 RGS20 RGS7 RHOBTB1 RHPN2 RIPK2 RNASE6 RNF150 RNF180 RNF2 RNF20 RNF225 RNF26 RNPS1 RPAP2 RPH3A RPL13 RPL3 RPS19BP1 RPS5 RREB1 RRP36 RSPO2 RSPO3 RUNX1T1 RUNX2 SAMD1 SAMD4A SAPCD1 SARDH SCAMP2 SCAPER SCGB3A2 SCLY SDC1 SEL1L2 SEMA4D SERPINA12 SERPINA4 SETX SF3B6 SFTPB SGCD SGCE SGMS2 SH3PXD2B SHANK1 SHPRH SHROOM3 SIPA1 SIX1 SLAMF9 SLC10A7 SLC13A4 SLC16A12 SLC17A5 SLC18B1 SLC22A7 SLC26A5 SLC2A13 SLC6A17 SLCO3A1 SMIM24 SMURF1 SMYD3 SNED1 SOAT2 SORCS2 SOX10 SP8 SPATS2L SPG7 SPPL2B SPTBN2 SQSTM1 SREBF2 SRPK2 SSH1 SSH2 ST3GAL4 STMN4 STXBP5 SULF1 SYNGR1 SYPL1 SYT13 TACR1 TAFA5 TAGLN2 TAP1 TAP2 TAS2R1 TATDN2 TAX1BP1 TBC1D22A TBC1D5 TBC1D9 TBX18 TCEA1 TEAD1 TENM3 TFB1M TGFBR3 THBS4 THRA THRB THSD4 TIPRL TM6SF1 TMEFF2 TMEM117 TMEM131L TMEM167A TMEM174 TMEM178B TMEM232 TMX4 TNN TNRC6A TOX TP53I3 TPK1 TRDN TRIM35 TRMT11 TRPC6 TRPV4 TSEN2 TSHZ3 TSNARE1 TSPAN11 TSPAN9 TTC1 TTC32 TUBE1 TUBGCP2 TXN2 URB1 USH2A USP32 USP39 VARS1 VAV2 VAX2 VDAC1 VKORC1L1 VMP1 VPS16 VTI1B VWA7 VWA8 VWC2 WBP2NL WDPCP WDR35 WDR59 WDR7 WRN WSB1 WWC1 WWOX WWP1 XBP1 XYLT1 YAP1 YWHAZ ZBTB16 ZBTB20 ZC3H18 ZC3H6 ZC3H8 ZCCHC17 ZDHHC3 ZEB2 ZFAND2B ZFP37 ZFPM1 ZFYVE26 ZKSCAN4 ZMAT4 ZNF132 ZNF318 ZNF469 ZNF584 ZNF740 ZNF746 ZNRF3 ZSCAN12 ZSCAN26 ZSCAN31 ZSCAN9 ZSWIM4
Column: 12864_2025_12418_MOESM2_ESM.xlsx-Table_S8-Unnamed_3

Genes (26): ACSM1 BLVRA BMPER CACNA2D1 CCDC134 CDH23 CNGB3 DCAF7 DCHS2 DGKB GALK2 GALNTL6 GRID2 GRK4 LEKR1 MAGI2 MAP3K3 MED13 NAALADL2 PDGFD SCAPER SHROOM3 SREBF2 TGFBR3 TMEM178B ZNF318
Column: 12864_2025_12418_MOESM2_ESM.xlsx-Table_S9-Unnamed_3

Genes (65): ADAM28 AFG1L ANO6 ARNT ASTN1 BCAM BCAN BPNT1 CAV3 CCNE2 CEP85L CRIP3 CTSK CYRIB DYM EFCAB11 ESRP1 EVC FAM228B FAN1 FKBP1B FUT8 GGCX HDAC9 IARS2 IMMP2L INTS8 KCNB2 KCNH6 KLF15 MAML2 MAT2A MCEE MPHOSPH10 MTERF1 MYO3A NDUFS4 NEK1 NES NIBAN1 NKAPL NOP14 NPR3 OXTR PCCB PFN4 PGBD1 PREX1 PXK RNF2 RPL3 SF3B6 SLC17A5 SLC22A7 SYNGR1 TMEM131L TMEM167A TP53I3 TRMT11 ZFP37 ZKSCAN4 ZSCAN12 ZSCAN26 ZSCAN31 ZSCAN9
Column: 12864_2025_12418_MOESM2_ESM.xlsx-Table_S16-Table_S16_Overlapping_genes_in_two_methods

Genes (37): ADAM23 ARIH1 ATRNL1 BBS9 CACTIN CNTNAP2 DCLRE1A EQTN FAM107B FBN1 FHIT FNDC3A FRMD3 HTT IL12B KCNAB1 KCNH1 MEI1 MERTK MGAT3 MOB3B MYO5C NELL1 NHLRC2 PAPSS2 PDZD8 PKD1L2 PPP3CA PRKG1 SLC18A2 TBXAS1 TCF7L2 THSD7B TMEM132C TNPO1 TSHR TUSC3
Column: 12864_2025_12418_MOESM2_ESM.xlsx-Table_S16-Unnamed_1

Genes (169): ABCB5 ABCC1 ABCG2 ABLIM1 ADAM22 ADAMTS12 ADAMTSL1 ADRA1B AFAP1L2 AGPAT4 AK3 AKAP12 AMMECR1L ANK3 ANKRD33B ASXL3 ATG9A ATP10B ATP6V1B1 BAZ1B BRINP3 C9 CACNA1A CAMTA1 CCDC60 CCDC85A CDC14B CDH8 CEP128 CHST9 CLSTN2 CNOT6 CNTN1 CNTN6 CNTNAP5 COL4A3 COL5A1 COL6A5 CRADD CSMD1 CSMD2 CYYR1 DGKG DHX40 DKK2 DLC1 DNAJC12 DOHH DSCAML1 DTL E2F3 EDIL3 EGFLAM ENOX1 ENTREP2 EPB41L4B ERBB4 ERC2 ERG EXOC2 FAM184A FARS2 FGF12 FRYL FYB1 GAS2 GNG7 GPC5 GPR26 GPSM2 GRIN2A GRIN3A GRM4 INPP4B IPO11 KCNIP4 KLHDC10 LIFR LPGAT1 LRBA LRRC3B LSAMP MACROD2 MALRD1 MAP2 MCPH1 MCUR1 MEMO1 MKLN1 MYO16 NALF1 NCALD NCAM2 NDUFAF5 NEGR1 NFIC NIPSNAP1 NPAS2 NPHP1 NR1D2 NRG3 NRXN3 PACSIN2 PALLD PARG PCDH7 PDZRN3 PIKFYVE PJA2 PKP2 PLCL2 PLXNA2 POLR2D PPIL6 PSAP PSMB8 PTPRJ PTPRZ1 RAB8B RALYL RASA2 RBMS3 RGS17 RHOBTB1 RHPN2 RNF150 RNF180 RPH3A RUNX1T1 SAMD4A SCAMP2 SGCD SLC13A4 SLC2A13 SLCO3A1 SMYD3 SNED1 SORCS2 SPTBN2 SSH1 STMN4 STXBP5 TAP1 TAP2 TBC1D9 TEAD1 THBS4 THRB THSD4 TMEFF2 TMEM232 TNN TNRC6A TPK1 TRDN TSPAN9 URB1 USH2A VAV2 VMP1 WBP2NL WDR59 WDR7 WWC1 ZBTB16 ZBTB20 ZC3H18 ZNF469 ZNRF3
Column: 12864_2025_12418_MOESM2_ESM.xlsx-Table_S16-Unnamed_2

Paper: PMC12821903
